Paper: PMC11368688 (part 23 of 34)
Source: Rummagene, which extracts columns of genes from supplementary tables. Genes are given as human symbols even where the study used another organism, and not in the table's order.

Column: mmc3.xlsx-RPE_cellular_component-Unnamed_1409
Genes (8): CYC1 DNM1L HAGH IQSEC1 ITPRID2 SDHB SNRPA SYPL1

Column: mmc3.xlsx-RPE_cellular_component-Unnamed_1410
Genes (8): AKAP8L AP1M1 CLIC1 CPNE1 KRT8 QPCTL RAB38 SNX12

Column: mmc3.xlsx-RPE_cellular_component-Unnamed_1411
Genes (8): AP2B1 ERH IDH1 NFIX POGLUT2 PPP5C PTGIS SSR4

Column: mmc3.xlsx-RPE_cellular_component-Unnamed_1412
Genes (8): GYS1 HEBP1 HNRNPC HNRNPK KHSRP SNRPC SPON2 TKT

Column: mmc3.xlsx-RPE_cellular_component-Unnamed_1413
Genes (8): AARS2 B4GALT7 CAMK2A DHX16 EFTUD2 FUBP3 PACSIN1 SRP54

Column: mmc3.xlsx-RPE_cellular_component-Unnamed_1414
Genes (8): CST3 DCN ITGA7 PPP1R10 RAP2B SERPINB6 SSR1 STRAP

Column: mmc3.xlsx-RPE_cellular_component-Unnamed_1415
Genes (8): CASP14 CYBRD1 GMPR2 GNL1 PPME1 THOC2 VAMP3 WASHC4

Column: mmc3.xlsx-RPE_cellular_component-Unnamed_1416
Genes (7): ANXA1 BASP1 C3 GDI1 GSTP1 RBM15B RCN1

Column: mmc3.xlsx-RPE_cellular_component-Unnamed_1417
Genes (7): DIPK2A EXOSC10 LCMT1 PKP2 PPT1 STRA6 SYMPK

Column: mmc3.xlsx-RPE_cellular_component-Unnamed_1418
Genes (7): ALKBH5 COX4I1 FARSA SLC2A3 SNRPB2 TOP2B XRN2

Column: mmc3.xlsx-RPE_cellular_component-Unnamed_1419
Genes (7): CTNNAL1 NMNAT1 NUP88 POLDIP3 PYGM RALY RBM12B

Column: mmc3.xlsx-RPE_cellular_component-Unnamed_1420
Genes (7): CLSTN1 GSPT1 KRT14 PITPNB PRPF8 RABGGTA UROD

Column: mmc3.xlsx-RPE_cellular_component-Unnamed_1421
Genes (7): ANP32E DDX3X EXOSC6 ISOC1 PXMP2 SF1 UBA2

Column: mmc3.xlsx-RPE_cellular_component-Unnamed_1422
Genes (7): ANXA11 KDM1A KRT9 LLGL1 NDUFB4 SEC22B TCOF1

Column: mmc3.xlsx-RPE_cellular_component-Unnamed_1423
Genes (7): ACOT7 ARGLU1 ARL2 GFUS IMPDH2 RPL26 TMEM38A

Column: mmc3.xlsx-RPE_cellular_component-Unnamed_1424
Genes (7): BEST1 NCAM2 PLOD1 RPL27 SBDS SLC3A2 TACC1

Column: mmc3.xlsx-RPE_cellular_component-Unnamed_1425
Genes (7): HMGA1 IDUA OXCT1 PRKCSH SLC16A8 SNU13 SUGT1

Column: mmc3.xlsx-RPE_cellular_component-Unnamed_1426
Genes (7): AHNAK ASRGL1 CRELD1 EML2 NCOR2 PIN1 UQCRC1

Column: mmc3.xlsx-RPE_cellular_component-Unnamed_1427
Genes (7): CKAP4 GLG1 HNRNPF HSPB1 LSM4 SLC25A22 TFIP11

Column: mmc3.xlsx-RPE_cellular_component-Unnamed_1428
Genes (7): APRT DLD DTNA IFI30 RPLP2 UBE2L3 YWHAH

Column: mmc3.xlsx-RPE_cellular_component-Unnamed_1429
Genes (7): HBA1 NAPRT NUP160 P4HA2 PMPCB SUPT5H UNC13D

Column: mmc3.xlsx-RPE_cellular_component-Unnamed_1430
Genes (7): KIF2A LIG3 MYH14 NDUFV1 PIAS1 PSMD5 RANBP1

Column: mmc3.xlsx-RPE_cellular_component-Unnamed_1431
Genes (7): ELAVL1 EMG1 HK1 ITM2C NANS PCNA SNAP23

Column: mmc3.xlsx-RPE_cellular_component-Unnamed_1432
Genes (7): ACTA2 DAD1 MARK2 NUP62 PDIA5 PRNP VCL

Column: mmc3.xlsx-RPE_cellular_component-Unnamed_1433
Genes (7): NUCB1 PAK1IP1 PLEC RPL6 SNRNP70 TMED1 ZC3H14

Column: mmc3.xlsx-RPE_cellular_component-Unnamed_1434
Genes (7): IPO7 LMAN1 LTBP1 MYO1D NDRG1 NDUFB7 POLR2E

Column: mmc3.xlsx-RPE_cellular_component-Unnamed_1435
Genes (7): DSP P3H3 PPP1R9A PPP2R1A PRPF40A RPS16 TECR

Column: mmc3.xlsx-RPE_cellular_component-Unnamed_1436
Genes (7): GPI HNRNPM KRT5 PDHA1 PPP1R9B SNAP29 SSB

Column: mmc3.xlsx-RPE_cellular_component-Unnamed_1437
Genes (7): DHX30 FHL2 GNAZ KRT1 MIF NDUFB6 PTPMT1

Column: mmc3.xlsx-RPE_cellular_component-Unnamed_1438
Genes (7): CLTC EPN1 MAB21L1 PPP1CA RBM4 SNRPD3 XPO7

Column: mmc3.xlsx-RPE_cellular_component-Unnamed_1440
Genes (8): ARF5 COLGALT1 LAMB2 MTAP PPM1A SH3GLB1 SLC25A1 WDR26

Column: mmc3.xlsx-RPE_cellular_component-Unnamed_1441
Genes (8): ACTN4 FKBP4 HYOU1 IMPA1 NAP1L4 NDUFV2 PDXP RBM17

Column: mmc3.xlsx-RPE_cellular_component-Unnamed_1442
Genes (8): BGN BNC2 DCTN2 FUCA2 ITPRID2 NDUFA10 POLR2A RTCB

Column: mmc3.xlsx-RPE_cellular_component-Unnamed_1443
Genes (8): AP2A2 IDH1 LAMA5 MAP2K4 MYH9 PDLIM5 RALA SERPINB9

Column: mmc3.xlsx-RPE_cellular_component-Unnamed_1444
Genes (8): PSIP1 SRPRA SRRT ST13 STMN1 SYPL1 TKT UBE2M

Column: mmc3.xlsx-RPE_cellular_component-Unnamed_1445
Genes (8): ATP2B1 GBE1 PAWR PYGL QPCTL SBF1 SNX12 TRIM28

Column: mmc3.xlsx-RPE_cellular_component-Unnamed_1446
Genes (8): ATP6V1D CEND1 EFTUD2 GRWD1 IDH3B PDCD6IP PPP5C PTGES3

Column: mmc3.xlsx-RPE_cellular_component-Unnamed_1447
Genes (8): AHSA1 AP2B1 B4GALT7 DUT NDUFA12 NDUFS1 RBM39 STXBP2

Column: mmc3.xlsx-RPE_cellular_component-Unnamed_1448
Genes (8): ABCB7 DCAF1 DCN EIF5 HNRNPDL INPP5K NDUFB1 PFKP

Column: mmc3.xlsx-RPE_cellular_component-Unnamed_1449
Genes (8): CASP14 EIF2B1 GLDC MTHFD1 OPCML PDLIM4 SERPINB6 VAMP3

Column: mmc3.xlsx-RPE_cellular_component-Unnamed_1450
Genes (8): APEX1 CPSF1 FUS IL33 PPT1 RCN1 SLC2A1 TMED9

Column: mmc3.xlsx-RPE_cellular_component-Unnamed_1451
Genes (8): DBNL MAN2B1 MYBBP1A PABPN1 RAB11FIP1 RFC2 SNRPA1 WASHC4

Column: mmc3.xlsx-RPE_cellular_component-Unnamed_1452
Genes (7): EPHB3 LGALS3 NUP58 PKP2 PPP2R5D PSME2 SMARCA4

Column: mmc3.xlsx-RPE_cellular_component-Unnamed_1453
Genes (7): GNL3 GSS NUP210 PTP4A3 RBM47 RPL37A SLC2A3

Column: mmc3.xlsx-RPE_cellular_component-Unnamed_1454
Genes (7): KRT14 NSFL1C PYGB RFC1 RPA1 SYNGR1 TSPAN14

Column: mmc3.xlsx-RPE_cellular_component-Unnamed_1455
Genes (7): CYP2U1 IK ISOC1 PARK7 PARP4 RIDA TPD52L2

Column: mmc3.xlsx-RPE_cellular_component-Unnamed_1456
Genes (7): C4A CTSZ LSAMP NDUFB4 SHMT2 TP53BP1 VPS4A

Column: mmc3.xlsx-RPE_cellular_component-Unnamed_1457
Genes (7): AHCY BSG NASP NUDT5 SOD3 TMEM38A TOP2B

Column: mmc3.xlsx-RPE_cellular_component-Unnamed_1458
Genes (7): ALG12 APMAP CSNK1G2 IGF2BP2 NFIC PLOD1 POR

Column: mmc3.xlsx-RPE_cellular_component-Unnamed_1459
Genes (7): ABHD14B ACTL6A CMTM4 KRAS OXCT1 PSME1 TXNL1

Column: mmc3.xlsx-RPE_cellular_component-Unnamed_1460
Genes (7): GSTM3 IDH3G ITGB4 NEXN POLDIP3 RNMT SRSF10

Column: mmc3.xlsx-RPE_cellular_component-Unnamed_1461
Genes (7): EXOSC6 FLNB KRT18 PARVA RAB33A STS UQCRC1

Column: mmc3.xlsx-RPE_cellular_component-Unnamed_1462
Genes (7): ANXA11 GLG1 HSP90AA1 NCBP3 PGRMC1 PHC2 TFAM

Column: mmc3.xlsx-RPE_cellular_component-Unnamed_1463
Genes (7): DLD FAM169A HMGA1 HSD17B4 MSI1 STAG2 TTC7B

Column: mmc3.xlsx-RPE_cellular_component-Unnamed_1464
Genes (7): ABCD1 CBX3 EWSR1 NAT10 PDK2 TSN UNC13D

Column: mmc3.xlsx-RPE_cellular_component-Unnamed_1465
Genes (7): ALYREF EXOSC8 HIP1 HNRNPF NUTF2 PSMD5 RDH5

Column: mmc3.xlsx-RPE_cellular_component-Unnamed_1466
Genes (7): CLPTM1 DDX41 DYNC1LI2 PKP4 PLA2G15 UBE2L3 VCL

Column: mmc3.xlsx-RPE_cellular_component-Unnamed_1467
Genes (7): HNRNPUL1 HSDL1 LAMC1 NAPRT NME1 SRP19 TMED1

Column: mmc3.xlsx-RPE_cellular_component-Unnamed_1468
Genes (7): ACSF2 AFDN CDIPT CYP27A1 NDUFB7 PALLD ZFYVE16

Column: mmc3.xlsx-RPE_cellular_component-Unnamed_1469
Genes (7): COX5B CTSH EPB41L1 ILF3 RAI14 TECR XRCC5

Column: mmc3.xlsx-RPE_cellular_component-Unnamed_1470
Genes (7): GPI GPS1 MRPS9 PPP2CB SEC62 SNAP29 WDR1

Column: mmc3.xlsx-RPE_cellular_component-Unnamed_1471
Genes (7): ALDH1L2 BDH1 MIF PAF1 RPL30 RTN4 TBL1XR1

Column: mmc3.xlsx-RPE_cellular_component-Unnamed_1472
Genes (7): DHX30 GDPD5 HNRNPL IGF2BP3 RFC4 SF3A1 UBR5

Column: mmc3.xlsx-RPE_cellular_component-Unnamed_1473
Genes (7): DYNLL1 FASTKD4 GPX1 PLCD1 PSMF1 SGTA SNRPD3

Column: mmc3.xlsx-RPE_cellular_component-Unnamed_1474
Genes (7): ATOX1 HNRNPA3 MAPK1 SNTB2 SRSF1 TBCB WDR26

Column: mmc3.xlsx-RPE_cellular_component-Unnamed_1475
Genes (7): CAPN1 MTDH PDK1 PLIN3 RFC5 SLC25A1 UGGT1

Column: mmc3.xlsx-RPE_cellular_component-Unnamed_1476
Genes (7): CDC37 CDC42EP4 MBD3 PDXP SERPINA3 SPTBN2 SULF1

Column: mmc3.xlsx-RPE_cellular_component-Unnamed_1477
Genes (7): CFL1 FKBP7 GSK3A NME1-NME2 RTCB SDCBP SGCD

Column: mmc3.xlsx-RPE_cellular_component-Unnamed_1478
Genes (7): CKAP5 EPB41L2 LAMB1 MYH9 NRF1 SERPINA1 SQOR

Column: mmc3.xlsx-RPE_cellular_component-Unnamed_1479
Genes (7): CRYAB FDXR NAMPT PHF5A PICALM THBS1 TUBB

Column: mmc3.xlsx-RPE_cellular_component-Unnamed_1480
Genes (7): ATAD1 DDX46 EIF4G2 NDUFAF1 PLXNA1 SUPT16H WASL

Column: mmc3.xlsx-RPE_cellular_component-Unnamed_1481
Genes (7): ADAM10 CAMSAP3 CAV1 FKBP3 G6PD PLOD3 RNH1

Column: mmc3.xlsx-RPE_cellular_component-Unnamed_1482
Genes (7): AEBP1 FOLR1 PAFAH1B2 PYGL RTCA SRR TRA2B

Column: mmc3.xlsx-RPE_cellular_component-Unnamed_1483
Genes (7): ATP6V1D CAMK2D DBNL EPS8L2 ERGIC1 PREB YKT6

Column: mmc3.xlsx-RPE_cellular_component-Unnamed_1484
Genes (7): ACSL4 AHSA1 ANP32A CNP ECHDC1 LRPPRC TAX1BP3

Column: mmc3.xlsx-RPE_cellular_component-Unnamed_1485
Genes (7): ARL3 MTHFD1 NXF1 PNPO PPP2R5D RPL7 TAGLN3

Column: mmc3.xlsx-RPE_cellular_component-Unnamed_1486
Genes (7): APEX1 ENO2 ERMP1 JUP NSFL1C PFN1 PPIG

Column: mmc3.xlsx-RPE_cellular_component-Unnamed_1487
Genes (7): CCDC47 FHL1 GANAB MDH1 PABPN1 U2SURP WBP11

Column: mmc3.xlsx-RPE_cellular_component-Unnamed_1488
Genes (7): CDK5RAP3 DDX5 LYZ PARK7 PPL PSME2 SYNPO

Column: mmc3.xlsx-RPE_cellular_component-Unnamed_1489
Genes (7): DUSP3 FNDC3A GFM1 LIPG MAOA PYGB ZNF207

Column: mmc3.xlsx-RPE_cellular_component-Unnamed_1490
Genes (7): ALDOC CAND1 CSTF1 GYG1 HSPA2 PEBP1 SUCLG2

Column: mmc3.xlsx-RPE_cellular_component-Unnamed_1491
Genes (7): ABHD14B CTSZ DAG1 LMNB1 MANBA PRKCD PTN

Column: mmc3.xlsx-RPE_cellular_component-Unnamed_1492
Genes (7): AHCY C2CD5 HNRNPA1 NUP133 PPP3CB WFS1 ZMYND8

Column: mmc3.xlsx-RPE_cellular_component-Unnamed_1493
Genes (7): APMAP BCAT1 CTSC PALM SRSF10 TGFB1I1 UBE2K

Column: mmc3.xlsx-RPE_cellular_component-Unnamed_1494
Genes (7): PRDX6 PRPF19 PSMA6 SIN3A SUDS3 TFAM TXNL1

Column: mmc3.xlsx-RPE_cellular_component-Unnamed_1495
Genes (7): ALDOA HSD17B4 IDH3G MAN2A1 NUP153 SPINT1 TMEM109

Column: mmc3.xlsx-RPE_cellular_component-Unnamed_1496
Genes (7): MVP OTUB1 PDHX PDK2 PPM1G STS VPS13C

Column: mmc3.xlsx-RPE_cellular_component-Unnamed_1497
Genes (7): ALYREF CHCHD2 IPO5 PGRMC1 PLD1 USO1 YBX3

Column: mmc3.xlsx-RPE_cellular_component-Unnamed_1498
Genes (7): CAMK2B DSG2 FERMT2 LRPAP1 PAFAH1B3 SART3 STAG2

Column: mmc3.xlsx-RPE_cellular_component-Unnamed_1499
Genes (7): ABCD1 AP1S2 LTA4H MACROH2A1 SERINC1 THOC1 YWHAZ

Column: mmc3.xlsx-RPE_cellular_component-Unnamed_1500
Genes (7): ADNP GNAI1 LIMS1 NUP107 NUTF2 PLRG1 USP14

Column: mmc3.xlsx-RPE_cellular_component-Unnamed_1501
Genes (7): DDX39B EPB41L3 KRR1 PLA2G15 RRP12 SLC7A5 SRP19

Column: mmc3.xlsx-RPE_cellular_component-Unnamed_1502
Genes (7): ACBD5 ERBIN GAPDH HSDL1 LSM14A PALS1 YIF1B

Column: mmc3.xlsx-RPE_cellular_component-Unnamed_1503
Genes (7): AARS1 ABCA2 CDIPT CDKN2AIP RPL18 RPS8 USP5

Column: mmc3.xlsx-RPE_cellular_component-Unnamed_1504
Genes (8): ARF5 CTNNB1 CTSH ILK NUP37 RAB35 RAI14 VAC14

Column: mmc3.xlsx-RPE_cellular_component-Unnamed_1505
Genes (8): ARID1B CAP2 DDX17 DNM1L FKBP4 PDGFRB PPP2CB UBE2V2

Column: mmc3.xlsx-RPE_cellular_component-Unnamed_1506
Genes (8): CDC50A DGLUCY FUCA2 HACD3 KRT8 PAF1 SMU1 TPM4

Column: mmc3.xlsx-RPE_cellular_component-Unnamed_1507
Genes (8): EPB41 FAF2 HARS2 HNRNPL PAFAH1B1 RALA TWF1 UBR5

Column: mmc3.xlsx-RPE_cellular_component-Unnamed_1508
Genes (8): AGAP3 CPSF7 CYRIB ITGA3 LNPEP PPP4R3A RBM25 SF3A2

Column: mmc3.xlsx-RPE_cellular_component-Unnamed_1509
Genes (8): DEK HDAC2 HNRNPC RBP1 SGTA SLC35F6 SYPL1 TRAM1

Column: mmc3.xlsx-RPE_cellular_component-Unnamed_1510
Genes (8): API5 MAPRE3 PFKM PLAA QPCTL SRP54 TBCB TMED2

Column: mmc3.xlsx-RPE_cellular_component-Unnamed_1511
Genes (8): AKAP8L ALDH3A2 CAPN1 ELOB PLIN3 PPP5C REEP6 SRSF5

Column: mmc3.xlsx-RPE_cellular_component-Unnamed_1512
Genes (8): CFL1 COTL1 GMPR2 GSK3A HEBP1 MOGS PTK2B RPL21

Column: mmc3.xlsx-RPE_cellular_component-Unnamed_1513
Genes (8): ANXA2 B4GALT7 CKAP5 COX4I1 LAMB1 MLYCD NDUFS7 NFIX

Column: mmc3.xlsx-RPE_cellular_component-Unnamed_1514
Genes (8): CRYAB DCN IGFBP5 MAGI2 MBP NAMPT NUP88 RBM42

Column: mmc3.xlsx-RPE_cellular_component-Unnamed_1515
Genes (8): ANKFY1 KHSRP NDUFV3 PPP1R7 RAB2A RNH1 VAMP3 WASL

Column: mmc3.xlsx-RPE_cellular_component-Unnamed_1516
Genes (8): CAMK2A PLOD3 PRDX1 PUF60 RCN1 RPL26 SPR TAP1

Column: mmc3.xlsx-RPE_cellular_component-Unnamed_1517
Genes (7): AEBP1 CRKL CST3 DDX42 MAP2K2 RFC2 SERPINH1

Column: mmc3.xlsx-RPE_cellular_component-Unnamed_1518
Genes (8): ANXA6 CSE1L PAFAH1B2 PKP2 PPME1 RPL27 WDR77 YKT6

Column: mmc3.xlsx-RPE_cellular_component-Unnamed_1519
Genes (8): CELF1 GALK1 GSTP1 HNRNPA2B1 MAPK3 MFN2 SLC2A3 SUPT4H1

Column: mmc3.xlsx-RPE_cellular_component-Unnamed_1520
Genes (7): ABCA7 AKR7A2 FN1 GFAP NXF1 PYGM TAX1BP3

Column: mmc3.xlsx-RPE_cellular_component-Unnamed_1521
Genes (8): ATIC DDX18 KRT14 LCMT1 LSM4 PIP4K2C PNPO ZC3H11A

Column: mmc3.xlsx-RPE_cellular_component-Unnamed_1522
Genes (8): ALKBH5 CDK5RAP3 GPAA1 ISOC1 PFN1 SHANK2 TTR TYR

Column: mmc3.xlsx-RPE_cellular_component-Unnamed_1523
Genes (8): BRD4 CCDC47 MYH14 NDUFB4 RBM12B STBD1 SYT17 ZCCHC8

Column: mmc3.xlsx-RPE_cellular_component-Unnamed_1524
Genes (8): AGK ATP2B3 CHERP DDX5 FARP1 NDUFB3 RABGGTA TMEM38A

Column: mmc3.xlsx-RPE_cellular_component-Unnamed_1525
Genes (8): DCPS DHCR7 DNAJC3 DUSP3 GDA ME3 PLOD1 SEH1L

Column: mmc3.xlsx-RPE_cellular_component-Unnamed_1526
Genes (8): ALDOC CAND1 DDX3X NAGK OXCT1 SIAE TBCD TP53I3

Column: mmc3.xlsx-RPE_cellular_component-Unnamed_1527
Genes (8): DAG1 HSD17B2 KDM1A MANBA POLR2E SNRNP40 SORBS2 TMEM214

Column: mmc3.xlsx-RPE_cellular_component-Unnamed_1528
Genes (8): ARGLU1 FNBP4 HTATSF1 ITGB4 PFN2 PLEKHA7 RAB18 WFS1

Column: mmc3.xlsx-RPE_cellular_component-Unnamed_1529
Genes (8): CTSC GNAZ NCAM2 NDUFS3 SORBS3 SUDS3 TNFRSF14 UQCRC1

Column: mmc3.xlsx-RPE_cellular_component-Unnamed_1530
Genes (8): AIFM2 CAPG GLG1 NUP153 PRPF19 SLC17A5 SNU13 TARDBP

Column: mmc3.xlsx-RPE_cellular_component-Unnamed_1531
Genes (8): CLTC DLD GTF3C3 OTUB1 PLS3 RDH10 SUN1 TMEM109

Column: mmc3.xlsx-RPE_cellular_component-Unnamed_1532
Genes (8): ADD3 GPC1 NCOR2 PDHX PLBD1 UNC13D USO1 ZMYM2

Column: mmc3.xlsx-RPE_cellular_component-Unnamed_1533
Genes (8): CTSV GTF3C1 PSMD5 SH3GLB1 TFG TRIOBP TUBB4A YBX3

Column: mmc3.xlsx-RPE_cellular_component-Unnamed_1534
Genes (8): CAT HNRNPH1 NANS NCAM1 RRP12 SART3 TFIP11 YWHAE

Column: mmc3.xlsx-RPE_cellular_component-Unnamed_1535
Genes (8): CUL3 GSTM2 HVCN1 LTA4H P4HA2 PDLIM5 SLC25A10 VCL

Column: mmc3.xlsx-RPE_cellular_component-Unnamed_1536
Genes (8): CLTA CSTA GOLGA4 KIF2A NUP107 OPLAH RPL18 TMED1

Column: mmc3.xlsx-RPE_cellular_component-Unnamed_1537
Genes (8): ACADS CACNA2D1 ELAVL1 KRR1 NDUFB7 NUP37 PTGES3 RBBP5

Column: mmc3.xlsx-RPE_cellular_component-Unnamed_1538
Genes (8): AGA GAPDH KRT8 LPP MARK2 PTBP1 SSPN TECR

Column: mmc3.xlsx-RPE_cellular_component-Unnamed_1539
Genes (8): ALDH6A1 AP2B1 IGF2R NUCB1 PSMD3 SEC61A1 SNAP29 USP5

Column: mmc3.xlsx-RPE_cellular_component-Unnamed_1540
Genes (8): ATP6V0A1 CMAS HNRNPDL MIF PPP4R3A PRPF40A RAB38 SCRIB

Column: mmc3.xlsx-RPE_cellular_component-Unnamed_1541
Genes (8): CAD CHD4 GALE HNRNPC PTGIS RAB35 SF3A1 SMPD4

Column: mmc3.xlsx-RPE_cellular_component-Unnamed_1542
Genes (8): AARS2 CAVIN1 PACSIN1 RAB10 SNRPD3 SRP54 SRSF9 SSB

Column: mmc3.xlsx-RPE_cellular_component-Unnamed_1543
Genes (8): ADD1 ANK2 CAP2 FHL2 ISCA2 MAPK1 SERPINB6 SSR1

Column: mmc3.xlsx-RPE_cellular_component-Unnamed_1544
Genes (7): CDC50A DYNLRB1 RAP2A RBM4 SLC25A1 SRSF5 TMEM175

Column: mmc3.xlsx-RPE_cellular_component-Unnamed_1545
Genes (7): ATP13A1 C3 CREB1 MTREX NUP54 RBM15B RTCB

Column: mmc3.xlsx-RPE_cellular_component-Unnamed_1546
Genes (7): ARPP19 ERGIC3 HARS2 MYH9 RBM17 SCARB2 VASP

Column: mmc3.xlsx-RPE_cellular_component-Unnamed_1547
Genes (7): COX4I1 FXR1 ITPRID2 LNPEP SDHA ST13 SYMPK

Column: mmc3.xlsx-RPE_cellular_component-Unnamed_1548
Genes (7): AP1B1 DSTN GRPEL1 NUP155 NUP88 PHF5A SCRN1

Column: mmc3.xlsx-RPE_cellular_component-Unnamed_1549
Genes (7): GTF2I HNRNPLL MGLL NID2 RBP1 SNRPB2 TMCC2

Column: mmc3.xlsx-RPE_cellular_component-Unnamed_1550
Genes (7): MAPRE3 PRPF8 SUPT16H SYNE2 TKT UROD ZFR

Column: mmc3.xlsx-RPE_cellular_component-Unnamed_1551
Genes (7): ABCB6 ATP2B1 FKBP3 SF3B6 TES UBA2 VEZF1

Column: mmc3.xlsx-RPE_cellular_component-Unnamed_1552
Genes (7): ANP32E EFTUD2 KRT9 PYGL REEP6 TPM1 VDAC1

Column: mmc3.xlsx-RPE_cellular_component-Unnamed_1553
Genes (7): ARL2 ATP6V1D MCCC1 MOGS RPL26 STRAP ZC3HC1

Column: mmc3.xlsx-RPE_cellular_component-Unnamed_1554
Genes (7): AHSA1 CPT1A DCAF1 DDX42 NDUFS7 SBDS WTAP

Column: mmc3.xlsx-RPE_cellular_component-Unnamed_1555
Genes (7): CASP14 EDC4 IDUA IGFBP5 MTHFD1 PRKCSH TCIRG1

Column: mmc3.xlsx-RPE_cellular_component-Unnamed_1556
Genes (7): AP2A1 APEX1 LSM4 PIN1 PPP1R7 PPT1 SRI

Column: mmc3.xlsx-RPE_cellular_component-Unnamed_1557
Genes (7): HNRNPH3 NAE1 PABPN1 SMARCA4 SPR SUPT5H SYNGR3

Column: mmc3.xlsx-RPE_cellular_component-Unnamed_1558
Genes (6): CCAR1 EMG1 GNL3 KIRREL1 PSME2 TUBA4A

Column: mmc3.xlsx-RPE_cellular_component-Unnamed_1559
Genes (7): GSS HSPB1 IK MYOF NUP62 PIK3C2A WDR77

Column: mmc3.xlsx-RPE_cellular_component-Unnamed_1560
Genes (7): MFN2 PRPF6 PYGB SUGP2 TOP2B XRCC6 YWHAH

Column: mmc3.xlsx-RPE_cellular_component-Unnamed_1561
Genes (7): AKR7A2 ATP6V1H CSTF1 NFIC PMPCB SARS2 TIMP3

Column: mmc3.xlsx-RPE_cellular_component-Unnamed_1562
Genes (7): ACTL6A CTSZ MYO1C NDUFA9 SNAP23 SNRNP70 TTR

Column: mmc3.xlsx-RPE_cellular_component-Unnamed_1563
Genes (7): AHCY ATP1B2 CPSF6 H6PD POLDIP3 PTPRF STBD1

Column: mmc3.xlsx-RPE_cellular_component-Unnamed_1564
Genes (7): APMAP DAD1 DNAJC3 EXOSC6 NDUFB3 P2RX4 TMPO

Column: mmc3.xlsx-RPE_cellular_component-Unnamed_1565
Genes (7): AHNAK2 ANXA11 IRF2BPL MTHFD1L SMARCC2 TXNL1 ZC3H14

Column: mmc3.xlsx-RPE_cellular_component-Unnamed_1566
Genes (8): ARF5 HMGA1 IDH3G LMAN1 MYG1 POLR2E TFRC TMEM214

Column: mmc3.xlsx-RPE_cellular_component-Unnamed_1567
Genes (8): ASRGL1 FKBP4 L2HGDH MAP4 PFN2 PPP1R9B RPS16 STS

Column: mmc3.xlsx-RPE_cellular_component-Unnamed_1568
Genes (7): CUX1 EWSR1 FUCA2 PGRMC1 SLC27A2 SNX4 SORBS3

Column: mmc3.xlsx-RPE_cellular_component-Unnamed_1569
Genes (8): HNRNPF KRT5 MSN RALA SRP14 STAG2 TARDBP ZMYM2

Column: mmc3.xlsx-RPE_cellular_component-Unnamed_1570
Genes (8): ABCD1 ATP2B2 HYOU1 IGF1R ITGA3 KRT1 RDH10 UBE2L3

Column: mmc3.xlsx-RPE_cellular_component-Unnamed_1571
Genes (8): KRT6B NUTF2 PLBD1 POLR2A RAB5B RANBP1 RLBP1 SYPL1

Column: mmc3.xlsx-RPE_cellular_component-Unnamed_1572
Genes (8): IQSEC1 MFGE8 MYLK PLA2G15 QPCTL RPL6 TFG XPO7

Column: mmc3.xlsx-RPE_cellular_component-Unnamed_1573
Genes (8): BST2 CAT HSDL1 ILF3 IQGAP1 NRP2 PPP5C SRRT

Column: mmc3.xlsx-RPE_cellular_component-Unnamed_1574
Genes (8): CDIPT COLGALT1 GSTM2 HEBP1 MYH10 NDRG1 PRODH UQCRC2

Column: mmc3.xlsx-RPE_cellular_component-Unnamed_1575
Genes (8): ACTN4 B4GALT7 CLTA CTSH GPI LONP1 NDUFB10 PTGES3

Column: mmc3.xlsx-RPE_cellular_component-Unnamed_1576
Genes (8): ACADS BSCL2 DCN GALNT1 NDUFA10 PCSK6 PPP2CB TBL1XR1

Column: mmc3.xlsx-RPE_cellular_component-Unnamed_1577
Genes (8): ATXN10 EPN1 MATR3 NPC1 NR2C2 PAF1 SSPN VAMP3

Column: mmc3.xlsx-RPE_cellular_component-Unnamed_1578
Genes (8): EIF4A3 HNRNPDL HNRNPL MTOR NHERF2 RCN1 SEC61A1 UBE2M

Column: mmc3.xlsx-RPE_cellular_component-Unnamed_1579
Genes (8): CBX8 EPPK1 GRWD1 MACF1 RFC2 SF3A2 SNRPA WDR26

Column: mmc3.xlsx-RPE_cellular_component-Unnamed_1580
Genes (8): ABCB7 CPSF1 MAGT1 PKP2 RAB38 RFC5 SGTA TXNL4A

Column: mmc3.xlsx-RPE_cellular_component-Unnamed_1581
Genes (9): ARF5 BCKDHA MAP2K4 MT-ND1 PDLIM4 PTGIS SLC2A3 TBCB WASHC4

Column: mmc3.xlsx-RPE_cellular_component-Unnamed_1582
Genes (8): FKBP4 FUS IPO9 MBD3 PLIN3 PYGM SAE1 SNRPC

Column: mmc3.xlsx-RPE_cellular_component-Unnamed_1583
Genes (8): AARS2 CDC37 DCTN1 FUCA2 KRT14 LGALS3 RCOR3 TIMM44

Column: mmc3.xlsx-RPE_cellular_component-Unnamed_1584
Genes (8): CALD1 EFR3A GSK3A INPP5K ISOC1 PSMB6 RALA SSR1

Column: mmc3.xlsx-RPE_cellular_component-Unnamed_1585
Genes (8): ITGA3 KIF21A LAMB1 NDUFB4 PRDM16 RAP2A SERPINF1 SLC2A1

Column: mmc3.xlsx-RPE_cellular_component-Unnamed_1586
Genes (8): DDX46 MT-ND4 NAMPT RIDA SH3BGRL3 SYPL1 THOC2 TMEM38A

Column: mmc3.xlsx-RPE_cellular_component-Unnamed_1587
Genes (7): C3 CAMSAP3 ILF2 PLOD1 QPCTL SF3B4 VPS4A

Column: mmc3.xlsx-RPE_cellular_component-Unnamed_1588
Genes (8): CTNNBL1 NASP OXCT1 PPP5C S100A11 TRA2B VASP WASL

Column: mmc3.xlsx-RPE_cellular_component-Unnamed_1589
Genes (8): ANP32A CSNK1G2 HEBP1 HSD17B2 PLOD3 RHOB SHISA4 SYMPK

Column: mmc3.xlsx-RPE_cellular_component-Unnamed_1590
Genes (8): AEBP1 ATP6V1C2 B4GALT7 DSTN ITGB4 KRT19 PI4KA PPP2R5D

Column: mmc3.xlsx-RPE_cellular_component-Unnamed_1591
Genes (8): DCN KRAS NOS1AP RPL37A SNRPB2 UQCRC1 VPS54 YKT6

Column: mmc3.xlsx-RPE_cellular_component-Unnamed_1592
Genes (8): CD47 ERG28 GLG1 NSFL1C RALY SUPT4H1 UBXN4 VAMP3

Column: mmc3.xlsx-RPE_cellular_component-Unnamed_1593
Genes (8): DLD GSTM3 LNPK RCN1 SLC26A11 TAX1BP3 U2SURP UROD

Column: mmc3.xlsx-RPE_cellular_component-Unnamed_1594
Genes (8): ADSS2 ATP6V1A PARK7 PNPO RAB33A RFC2 UBA2 UNC13D

Column: mmc3.xlsx-RPE_cellular_component-Unnamed_1595
Genes (8): CISD2 DSC1 KRT9 NTPCR NUDT5 PFN1 PKP2 PSMD5

Column: mmc3.xlsx-RPE_cellular_component-Unnamed_1596
Genes (8): ABHD14B ARL2 CCNA2 CPD GALNT2 MSI1 NANS SLC2A3

Column: mmc3.xlsx-RPE_cellular_component-Unnamed_1597
Genes (8): CCDC47 NDUFS6 PARP1 PRPH PYGM SBDS VCL ZMYND8

Column: mmc3.xlsx-RPE_cellular_component-Unnamed_1598
Genes (8): DDX5 EGFR IDUA KRT14 NENF RDH5 SRSF10 TMED1

Column: mmc3.xlsx-RPE_cellular_component-Unnamed_1599
Genes (8): DUSP3 FLNB ISOC1 KRT85 NDUFB7 NONO PIN1 SLC30A1

Column: mmc3.xlsx-RPE_cellular_component-Unnamed_1600
Genes (8): ALDOC ATP6V1B2 CYB5R1 DYNC1LI2 NDUFB4 SYNGR3 TECR TFAM

Column: mmc3.xlsx-RPE_cellular_component-Unnamed_1601
Genes (8): ERLIN2 LAMC1 LMOD1 MANBA PDK2 SNAP29 TMEM38A TUBA4A

Column: mmc3.xlsx-RPE_cellular_component-Unnamed_1602
Genes (8): ALYREF CYP27A1 HSPB1 MIF NDUFB9 PLOD1 TPR WFS1

Column: mmc3.xlsx-RPE_cellular_component-Unnamed_1603
Genes (8): CAB39 CD82 DDX41 NIBAN1 OXCT1 PLIN2 SF3A1 YWHAH

Column: mmc3.xlsx-RPE_cellular_component-Unnamed_1604
Genes (8): COX5B CTSC GLUD1 ITGB4 MACROH2A1 PMPCB SNRPD3 UTRN

Column: mmc3.xlsx-RPE_cellular_component-Unnamed_1605
Genes (8): DHX9 MAPK1 MRPS9 PIAS1 PLRG1 PRPF19 SSRP1 UQCRC1

Column: mmc3.xlsx-RPE_cellular_component-Unnamed_1606
Genes (8): ALDH1L2 GLG1 MTA2 SLC25A1 SNAP23 SRP19 TMEM109 VTA1

Column: mmc3.xlsx-RPE_cellular_component-Unnamed_1607
Genes (8): ATP1B1 DAD1 DLD EI24 IGF2BP3 PALLD PDHX PDXP

Column: mmc3.xlsx-RPE_cellular_component-Unnamed_1608
Genes (8): DDR2 ERBIN FASTKD4 PDCD4 RTCB UNC13D YBX3 ZC3H14

Column: mmc3.xlsx-RPE_cellular_component-Unnamed_1609
Genes (8): CCN2 CDKN2AIP DLAT LMAN1 MYH9 PSMD5 SART3 SRSF1

Column: mmc3.xlsx-RPE_cellular_component-Unnamed_1610
Genes (8): ANK3 LTA4H NANS NDUFS2 RAI14 RPS16 ST13 UGGT1

Column: mmc3.xlsx-RPE_cellular_component-Unnamed_1611
Genes (8): F11R MGP PHF5A RPL30 SLC2A13 SNX4 TMOD1 VCL

Column: mmc3.xlsx-RPE_cellular_component-Unnamed_1612
Genes (8): DAB2IP IGSF8 KRT5 NDUFC2 NID2 NUP107 TMED1 UBE2V2

Column: mmc3.xlsx-RPE_cellular_component-Unnamed_1613
Genes (8): ACAD8 KRR1 KRT1 NDUFB7 PTPRK SULF1 SUPT16H UBR5

Column: mmc3.xlsx-RPE_cellular_component-Unnamed_1614
Genes (8): FKBP3 GAPDH HDAC2 KRT6B NAXE SDCBP SLC25A4 TECR

Column: mmc3.xlsx-RPE_cellular_component-Unnamed_1615
Genes (8): API5 CNN1 HSPB8 PBXIP1 PYGL SNAP29 SQOR USP5

Column: mmc3.xlsx-RPE_cellular_component-Unnamed_1616
Genes (8): ATP6V1D CFL1 CMAS MIF PMVK PPM1B THBS1 XPO7

Column: mmc3.xlsx-RPE_cellular_component-Unnamed_1617
Genes (8): ADAR AHSA1 BST2 CKAP5 NDUFAF1 NIPBL RAB35 SF3A1

Column: mmc3.xlsx-RPE_cellular_component-Unnamed_1618
Genes (8): ADAM10 COLGALT1 CRYAB GJA1 INPP5A MTHFD1 SNRPD3 SRSF9

Column: mmc3.xlsx-RPE_cellular_component-Unnamed_1619
Genes (8): ACTN4 APEX1 CDC50A MAPK1 PLOD2 PREB RNH1 S100A13

Column: mmc3.xlsx-RPE_cellular_component-Unnamed_1620
Genes (8): LRPPRC MTREX NDUFA10 NUBP1 PABPN1 PUF60 S100A6 SLC25A1

Column: mmc3.xlsx-RPE_cellular_component-Unnamed_1621
Genes (8): ARL3 HARS2 HNRNPU LAMA5 PAFAH1B2 PDXP PSME2 S100A9

Column: mmc3.xlsx-RPE_cellular_component-Unnamed_1622
Genes (8): FLG GSS LNPEP PPIG RANBP2 RTCB TOR1AIP1 UBE2M

Column: mmc3.xlsx-RPE_cellular_component-Unnamed_1623
Genes (8): CELF1 MYH9 NUP155 PYGB S100A10 TRAPPC8 TRIM28 WBP11

Column: mmc3.xlsx-RPE_cellular_component-Unnamed_1624
Genes (8): CSTF1 GRWD1 LPCAT1 LYZ NXF1 RBP1 SNX27 ST13

Column: mmc3.xlsx-RPE_cellular_component-Unnamed_1625
Genes (8): CTSZ CYB5R2 HTRA1 LIPG PHF5A RBM39 SF3B6 THY1

Column: mmc3.xlsx-RPE_cellular_component-Unnamed_1626
Genes (8): ABCB7 AHCY OLA1 PEBP1 REEP6 SEC63 SUPT16H ZC3H11A

Column: mmc3.xlsx-RPE_cellular_component-Unnamed_1627
Genes (8): APMAP CDK5RAP3 CXADR FKBP3 MOGS NUP133 PDLIM4 RTN4IP1

Column: mmc3.xlsx-RPE_cellular_component-Unnamed_1628
Genes (8): APP FUS NDUFS7 PREP PYGL TXNL1 UBE2K ZCCHC8

Column: mmc3.xlsx-RPE_cellular_component-Unnamed_1629
Genes (8): ATP6V1D CHERP IDH3G IGFBP5 PSMA6 RAB6B SNRPA1 SV2A

Column: mmc3.xlsx-RPE_cellular_component-Unnamed_1630
Genes (8): AHSA1 CAND1 GGCX LGALS3 MAN2A1 MAN2B2 STS UFL1

Column: mmc3.xlsx-RPE_cellular_component-Unnamed_1631
Genes (8): DAG1 EIF5 LONP2 NUP210 PEX11B PGRMC1 PPP1R7 VPS13C

Column: mmc3.xlsx-RPE_cellular_component-Unnamed_1632
Genes (8): AKR1B1 ATP5PB HTATSF1 IPO5 MTHFD1 RPA1 SPR STAG2

Column: mmc3.xlsx-RPE_cellular_component-Unnamed_1633
Genes (7): ABCD1 APEX1 ATP6AP1 CELF2 NUP205 SERPINF1 THOC1

Column: mmc3.xlsx-RPE_cellular_component-Unnamed_1634
Genes (8): NUTF2 PABPN1 RBM15 RIDA SUDS3 USP14 VBP1 WDR77

Column: mmc3.xlsx-RPE_cellular_component-Unnamed_1635
Genes (8): FLNA GNAQ MFN2 NUP153 PLA2G15 PSME2 SLC7A5 VPS4A

Column: mmc3.xlsx-RPE_cellular_component-Unnamed_1636
Genes (8): ADK AKR7A2 COX7A2 GSS HSDL1 NASP OTUB1 PALS1

Column: mmc3.xlsx-RPE_cellular_component-Unnamed_1637
Genes (8): AARS1 ATIC CCT8 CDIPT CSNK1G2 PYGB SLC30A7 USO1

Column: mmc3.xlsx-RPE_cellular_component-Unnamed_1638
Genes (8): ABCD3 CSTF1 CTSH PI4KA RRP12 SCAF4 TTR VAC14

Column: mmc3.xlsx-RPE_cellular_component-Unnamed_1639
Genes (8): KRAS NSDHL PDGFRB PDPR PPP2CB SLC25A10 STBD1 TPD52L2

Column: mmc3.xlsx-RPE_cellular_component-Unnamed_1640
Genes (8): APPL1 CTSZ ERG28 NDUFB3 PAF1 PFDN1 RPL18 TMED5

Column: mmc3.xlsx-RPE_cellular_component-Unnamed_1641
Genes (8): AHCY GBP1 GSTM3 HACD3 HNRNPL IRF2BPL KPNB1 NUP37

Column: mmc3.xlsx-RPE_cellular_component-Unnamed_1642
Genes (8): AMFR APMAP KRT8 LMBRD1 LOXL1 RAB33A SF3A2 TMEM214

Column: mmc3.xlsx-RPE_cellular_component-Unnamed_1643
Genes (8): ACADM ALDH6A1 CTBP1 FAF2 PFN2 PHC2 SGTA TXNL1

Column: mmc3.xlsx-RPE_cellular_component-Unnamed_1644
Genes (8): DSC1 IDH3G PGAM1 PIP PPP4R3A RBM25 SORBS3 TBCB

Column: mmc3.xlsx-RPE_cellular_component-Unnamed_1645
Genes (8): GNAS HNRNPC MSI1 PDXK PLIN3 STS TARDBP TRAM1

Column: mmc3.xlsx-RPE_cellular_component-Unnamed_1646
Genes (8): CDC37 CSTB NAT10 NUMB PGRMC1 RDH10 TM9SF3 TMED2

Column: mmc3.xlsx-RPE_cellular_component-Unnamed_1647
Genes (8): GSK3A PLBD1 PLPP3 PRPH SCPEP1 SRP54 STAG2 VMA12

Column: mmc3.xlsx-RPE_cellular_component-Unnamed_1648
Genes (8): ABCD1 AZGP1 DHCR24 ELOB LAMB1 RDH5 SRSF5 TFG

Column: mmc3.xlsx-RPE_cellular_component-Unnamed_1649
Genes (8): AP2M1 CAT CDC5L COTL1 KRT85 NAMPT NUTF2 RBM15B

Column: mmc3.xlsx-RPE_cellular_component-Unnamed_1650
Genes (7): ARPP19 BAX DYNC1LI2 ENTPD8 GSTM2 MLYCD PLA2G15

Column: mmc3.xlsx-RPE_cellular_component-Unnamed_1651
Genes (8): CLTA COX4I1 HSDL1 HSP90AB1 LAMC1 RAVER1 SLC12A2 WASL

Column: mmc3.xlsx-RPE_cellular_component-Unnamed_1652
Genes (8): ACADS CDIPT CYP27A1 DPM1 NUP88 PLOD3 RBM42 WDR24

Column: mmc3.xlsx-RPE_cellular_component-Unnamed_1653
Genes (8): AEBP1 AGPAT2 CAB39 CTSH GTF2I RAB2A SSPN ZFPL1

Column: mmc3.xlsx-RPE_cellular_component-Unnamed_1654
Genes (8): AGL COX5B PMPCA PPP2CB PRDX1 PRPF8 SEC61A1 YKT6

Column: mmc3.xlsx-RPE_cellular_component-Unnamed_1655
Genes (8): EPS15 MAP2K2 MRPS9 NCSTN PAF1 SNRPA SUPT4H1 VEZF1

Column: mmc3.xlsx-RPE_cellular_component-Unnamed_1656
Genes (8): ALDH1L2 ANP32E ARFGEF2 CAPN2 CSE1L HNRNPL RAB38 TAX1BP3

Column: mmc3.xlsx-RPE_cellular_component-Unnamed_1657
Genes (8): IGF2BP3 MAPK3 NUP35 PNPO PTGIS RPL26 SF3A2 SURF4

Column: mmc3.xlsx-RPE_cellular_component-Unnamed_1658
Genes (8): ABCA7 FASTKD4 GHITM IWS1 PEPD PFN1 SGTA SLC16A3

Column: mmc3.xlsx-RPE_cellular_component-Unnamed_1659
Genes (8): CDK11B CNN2 CPD GNPDA2 SNRPC SRSF1 TBCB TMEM254

Column: mmc3.xlsx-RPE_cellular_component-Unnamed_1660
Genes (8): AARS2 ASS1 CAPZA1 CCDC47 DDX42 PLIN3 POGLUT1 UGGT1

Column: mmc3.xlsx-RPE_cellular_component-Unnamed_1661
Genes (8): CDC37 DDX5 IGFBP7 RPL27 SPTAN1 SSR1 SYP TMOD1
